Paper: PMC7957845
Gene lists read by software from the paper's tables and supplementary files (Rummagene). Names were converted to human gene symbols, whatever the organism studied; row order is not kept.

Column: ejop-17-085.nxml--Condition_comparison
Caption: points for each condition, with post-hoc testing comparing these time collapsed condition effects (see **Table 7**)  Post-Hoc Results Comparing the Memory Results (Collaposed Across the Two Memory Time Periods) Across the Six Experimental ConditionsC1C2C3C4C5C6
Genes (5): C5, C3, C4A, C2, C6
